Gene lists read by software from the paper's tables and supplementary files (Rummagene). Names were converted to human gene symbols, whatever the organism studied; row order is not kept.

Genes (295): ABL1 ACVR1B AKT1 AKT2 AKT3 ALK ALOX12B AMER1 APC AR ARAF ARFRP1 ARID1A ASXL1 ATM ATR ATRX AURKA AURKB AXIN1 AXL BAP1 BARD1 BCL2 BCL2L1 BCL2L2 BCL6 BCOR BCORL1 BCR BRAF BRCA1 BRCA2 BRD4 BRIP1 BTG1 BTK CARD11 CASP8 CBFB CBL CCND1 CCND2 CCND3 CCNE1 CD274 CD79A CD79B CDC73 CDH1 CDK12 CDK4 CDK6 CDK8 CDKN1A CDKN1B CDKN2A CDKN2B CDKN2C CEBPA CHEK1 CHEK2 CIC CREBBP CRKL CSF1R CTCF CTNNA1 CTNNB1 CUL3 CUL4A CYP17A1 DAXX DDR1 DDR2 DIS3 DNMT3A DOT1L EGFR EMSY EP300 EPHA3 EPHB1 EPHB4 ERBB2 ERBB3 ERBB4 ERCC4 ERG ERRFI1 ESR1 ETV4 ETV5 ETV6 EWSR1 EZH2 FANCA FANCC FANCG FANCL FAS FBXW7 FGF10 FGF12 FGF14 FGF19 FGF23 FGF3 FGF4 FGF6 FGFR1 FGFR2 FGFR3 FGFR4 FH FLCN FLT1 FLT3 FOXL2 FUBP1 GABRA6 GATA3 GATA4 GATA6 GID4 GNA11 GNA13 GNAQ GNAS GRM3 GSK3B H3-3A HGF HNF1A HRAS HSD3B1 IDH1 IDH2 IGF1R IKBKE IKZF1 INPP4B IRF2 IRF4 IRS2 JAK1 JAK2 JAK3 JUN KDM5A KDM5C KDM6A KDR KEAP1 KEL KIT KLHL6 KMT2A KMT2D KRAS LTK LYN MAP2K1 MAP2K2 MAP2K4 MAP3K1 MAP3K13 MCL1 MDM2 MDM4 MED12 MEF2B MEN1 MERTK MET MITF MKNK1 MLH1 MPL MRE11 MSH2 MSH6 MST1R MTOR MUTYH MYB MYC MYCL MYCN MYD88 NBN NF1 NF2 NFE2L2 NFKBIA NKX2-1 NOTCH1 NOTCH2 NOTCH3 NPM1 NRAS NTRK1 NTRK2 NTRK3 PALB2 PARP1 PARP2 PARP3 PAX5 PBRM1 PDCD1LG2 PDGFRA PDGFRB PDK1 PIK3C2B PIK3C2G PIK3CA PIK3CB PIK3R1 PMS2 POLD1 POLE PPARG PPP2R1A PRDM1 PRKAR1A PRKCI PRKN PTCH1 PTEN PTPN11 QKI RAC1 RAD51 RAD51B RAD51C RAD51D RAD52 RAD54L RAF1 RARA RB1 RBM10 REL RET RICTOR RNF43 ROS1 RPTOR RSPO2 SDHA SDHB SDHC SDHD SETD2 SF3B1 SMAD2 SMAD4 SMARCA4 SMARCB1 SMO SNCAIP SOCS1 SOX2 SOX9 SPEN SPOP SRC STAG2 STAT3 STK11 SUFU SYK TBX3 TEK TENT5C TERT TET2 TGFBR2 TIPARP TMPRSS2 TNFAIP3 TNFRSF14 TP53 TSC1 TSC2 TYRO3 U2AF1 VEGFA VHL WT1 XPO1 XRCC2 ZNF217 ZNF703
Column: 41698_2024_644_MOESM1_ESM.xlsx-Supplementary_Data_1-Supplementary_Data_1_Prevalence_of_gene_alterations_in_non-Sq_NSCLC_based_on_ancestry

Genes (294): ABL1 ACVR1B AKT1 AKT2 AKT3 ALK ALOX12B AMER1 APC AR ARAF ARFRP1 ARID1A ASXL1 ATM ATR ATRX AURKA AURKB AXIN1 AXL BAP1 BARD1 BCL2 BCL2L1 BCL2L2 BCL6 BCOR BCORL1 BCR BRAF BRCA1 BRCA2 BRD4 BRIP1 BTG1 BTK CARD11 CASP8 CBFB CBL CCND1 CCND2 CCND3 CCNE1 CD274 CD79A CD79B CDC73 CDH1 CDK12 CDK4 CDK6 CDK8 CDKN1A CDKN1B CDKN2A CDKN2B CDKN2C CEBPA CHEK1 CHEK2 CIC CREBBP CRKL CSF1R CTCF CTNNA1 CTNNB1 CUL3 CUL4A CYP17A1 DAXX DDR1 DDR2 DIS3 DNMT3A DOT1L EGFR EMSY EP300 EPHA3 EPHB1 EPHB4 ERBB2 ERBB3 ERBB4 ERCC4 ERG ERRFI1 ESR1 ETV4 ETV5 ETV6 EWSR1 EZH2 FANCA FANCC FANCG FANCL FAS FBXW7 FGF10 FGF12 FGF14 FGF19 FGF23 FGF3 FGF4 FGF6 FGFR1 FGFR2 FGFR3 FGFR4 FH FLCN FLT1 FLT3 FOXL2 FUBP1 GABRA6 GATA3 GATA4 GATA6 GID4 GNA11 GNA13 GNAQ GNAS GRM3 GSK3B H3-3A HGF HNF1A HRAS HSD3B1 IDH1 IDH2 IGF1R IKBKE IKZF1 INPP4B IRF2 IRF4 IRS2 JAK1 JAK2 JAK3 JUN KDM5A KDM5C KDM6A KDR KEAP1 KEL KIT KLHL6 KMT2A KMT2D LTK LYN MAP2K1 MAP2K2 MAP2K4 MAP3K1 MAP3K13 MCL1 MDM2 MDM4 MED12 MEF2B MEN1 MERTK MET MITF MKNK1 MLH1 MPL MRE11 MSH2 MSH6 MST1R MTOR MUTYH MYB MYC MYCL MYCN MYD88 NBN NF1 NF2 NFE2L2 NFKBIA NKX2-1 NOTCH1 NOTCH2 NOTCH3 NPM1 NRAS NTRK1 NTRK2 NTRK3 PALB2 PARP1 PARP2 PARP3 PAX5 PBRM1 PDCD1LG2 PDGFRA PDGFRB PDK1 PIK3C2B PIK3C2G PIK3CA PIK3CB PIK3R1 PMS2 POLD1 POLE PPARG PPP2R1A PRDM1 PRKAR1A PRKCI PRKN PTCH1 PTEN PTPN11 QKI RAC1 RAD51 RAD51B RAD51C RAD51D RAD52 RAD54L RAF1 RARA RB1 RBM10 REL RET RICTOR RNF43 ROS1 RPTOR RSPO2 SDHA SDHB SDHC SDHD SETD2 SF3B1 SMAD2 SMAD4 SMARCA4 SMARCB1 SMO SNCAIP SOCS1 SOX2 SOX9 SPEN SPOP SRC STAG2 STAT3 STK11 SUFU SYK TBX3 TEK TENT5C TERT TET2 TGFBR2 TIPARP TMPRSS2 TNFAIP3 TNFRSF14 TP53 TSC1 TSC2 TYRO3 U2AF1 VEGFA VHL WT1 XPO1 XRCC2 ZNF217 ZNF703
Column: 41698_2024_644_MOESM4_ESM.xlsx-Supplementary_Data_4-Supplementary_Data_4_Prevalence_of_co-occurring_gene_alterations_in_KRAS-altered_non-Sq_NSCLC_based_on_ancestry; 41698_2024_644_MOESM5_ESM.xlsx-Supplementary_Data_5-Supplementary_Data_5_Patterns_of_co-occurrence_and_mutual_exclusivity_between_KRAS_and_other_gene_alterations_in_different; 41698_2024_644_MOESM5_ESM.xlsx-Supplementary_Data_5-Unnamed_12; 41698_2024_644_MOESM5_ESM.xlsx-Supplementary_Data_5-Unnamed_24; 41698_2024_644_MOESM5_ESM.xlsx-Supplementary_Data_5-Unnamed_36; and 10 more

Genes (295): ABL1 ACKR5 ACVR1B AKT1 AKT2 AKT3 ALK ALOX12B AMER1 APC AR ARAF ARFRP1 ARID1A ASXL1 ATM ATR ATRX AURKA AURKB AXIN1 AXL BAP1 BARD1 BCL2 BCL2L1 BCL2L2 BCL6 BCOR BCORL1 BCR BRAF BRCA1 BRCA2 BRD4 BRIP1 BTG1 BTK CARD11 CASP8 CBFB CBL CCND1 CCND2 CCND3 CCNE1 CD274 CD79A CD79B CDC73 CDH1 CDK12 CDK4 CDK6 CDK8 CDKN1A CDKN1B CDKN2A CDKN2B CDKN2C CEBPA CHEK1 CHEK2 CIC CREBBP CRKL CSF1R CTCF CTNNA1 CTNNB1 CUL3 CUL4A CYP17A1 DAXX DDR1 DDR2 DIS3 DNMT3A DOT1L EGFR EMSY EP300 EPHA3 EPHB1 EPHB4 ERBB2 ERBB3 ERBB4 ERCC4 ERG ERRFI1 ESR1 ETV4 ETV5 ETV6 EWSR1 EZH2 FANCA FANCC FANCG FANCL FAS FBXW7 FGF10 FGF12 FGF14 FGF19 FGF23 FGF3 FGF4 FGF6 FGFR1 FGFR2 FGFR3 FGFR4 FH FLCN FLT1 FLT3 FOXL2 FUBP1 GABRA6 GATA3 GATA4 GATA6 GID4 GNA11 GNA13 GNAQ GNAS GRM3 GSK3B H3-3A HGF HNF1A HRAS HSD3B1 IDH1 IDH2 IGF1R IKBKE IKZF1 INPP4B IRF2 IRF4 IRS2 JAK1 JAK2 JAK3 JUN KDM5A KDM5C KDM6A KDR KEAP1 KEL KIT KLHL6 KMT2A KMT2D LTK LYN MAP2K1 MAP2K2 MAP2K4 MAP3K1 MAP3K13 MCL1 MDM2 MDM4 MED12 MEF2B MEN1 MERTK MET MITF MKNK1 MLH1 MPL MRE11 MSH2 MSH6 MST1R MTOR MUTYH MYB MYC MYCL MYCN MYD88 NBN NF1 NF2 NFE2L2 NFKBIA NKX2-1 NOTCH1 NOTCH2 NOTCH3 NPM1 NRAS NTRK1 NTRK2 NTRK3 PALB2 PARP1 PARP2 PARP3 PAX5 PBRM1 PDCD1LG2 PDGFRA PDGFRB PDK1 PIK3C2B PIK3C2G PIK3CA PIK3CB PIK3R1 PMS2 POLD1 POLE PPARG PPP2R1A PRDM1 PRKAR1A PRKCI PRKN PTCH1 PTEN PTPN11 QKI RAC1 RAD51 RAD51B RAD51C RAD51D RAD52 RAD54L RAF1 RARA RB1 RBM10 REL RET RICTOR RNF43 ROS1 RPTOR RSPO2 SDHA SDHB SDHC SDHD SETD2 SF3B1 SMAD2 SMAD4 SMARCA4 SMARCB1 SMO SNCAIP SOCS1 SOX2 SOX9 SPEN SPOP SRC STAG2 STAT3 STK11 SUFU SYK TBX3 TEK TENT5C TERT TET2 TGFBR2 TIPARP TMPRSS2 TNFAIP3 TNFRSF14 TP53 TSC1 TSC2 TYRO3 U2AF1 VEGFA VHL WT1 XPO1 XRCC2 ZNF217 ZNF703
Column: 41698_2024_644_MOESM5_ESM.xlsx-Supplementary_Data_5-Unnamed_48; 41698_2024_644_MOESM8_ESM.xlsx-Supplementary_Data_8-Unnamed_60; 41698_2024_644_MOESM9_ESM.xlsx-Supplementary_Data_9-Unnamed_60

Genes (294): ABL1 ACVR1B AKT1 AKT2 AKT3 ALK ALOX12B AMER1 APC AR ARAF ARFRP1 ARID1A ASXL1 ATM ATR ATRX AURKA AURKB AXIN1 AXL BAP1 BARD1 BCL2 BCL2L1 BCL2L2 BCL6 BCOR BCORL1 BCR BRAF BRCA1 BRCA2 BRD4 BRIP1 BTG1 BTK CARD11 CASP8 CBFB CBL CCND1 CCND2 CCND3 CCNE1 CD274 CD79A CD79B CDC73 CDH1 CDK12 CDK4 CDK6 CDK8 CDKN1A CDKN1B CDKN2A CDKN2B CDKN2C CEBPA CHEK1 CHEK2 CIC CREBBP CRKL CSF1R CTCF CTNNA1 CTNNB1 CUL3 CUL4A CYP17A1 DAXX DDR1 DDR2 DIS3 DNMT3A DOT1L EMSY EP300 EPHA3 EPHB1 EPHB4 ERBB2 ERBB3 ERBB4 ERCC4 ERG ERRFI1 ESR1 ETV4 ETV5 ETV6 EWSR1 EZH2 FANCA FANCC FANCG FANCL FAS FBXW7 FGF10 FGF12 FGF14 FGF19 FGF23 FGF3 FGF4 FGF6 FGFR1 FGFR2 FGFR3 FGFR4 FH FLCN FLT1 FLT3 FOXL2 FUBP1 GABRA6 GATA3 GATA4 GATA6 GID4 GNA11 GNA13 GNAQ GNAS GRM3 GSK3B H3-3A HGF HNF1A HRAS HSD3B1 IDH1 IDH2 IGF1R IKBKE IKZF1 INPP4B IRF2 IRF4 IRS2 JAK1 JAK2 JAK3 JUN KDM5A KDM5C KDM6A KDR KEAP1 KEL KIT KLHL6 KMT2A KMT2D KRAS LTK LYN MAP2K1 MAP2K2 MAP2K4 MAP3K1 MAP3K13 MCL1 MDM2 MDM4 MED12 MEF2B MEN1 MERTK MET MITF MKNK1 MLH1 MPL MRE11 MSH2 MSH6 MST1R MTOR MUTYH MYB MYC MYCL MYCN MYD88 NBN NF1 NF2 NFE2L2 NFKBIA NKX2-1 NOTCH1 NOTCH2 NOTCH3 NPM1 NRAS NTRK1 NTRK2 NTRK3 PALB2 PARP1 PARP2 PARP3 PAX5 PBRM1 PDCD1LG2 PDGFRA PDGFRB PDK1 PIK3C2B PIK3C2G PIK3CA PIK3CB PIK3R1 PMS2 POLD1 POLE PPARG PPP2R1A PRDM1 PRKAR1A PRKCI PRKN PTCH1 PTEN PTPN11 QKI RAC1 RAD51 RAD51B RAD51C RAD51D RAD52 RAD54L RAF1 RARA RB1 RBM10 REL RET RICTOR RNF43 ROS1 RPTOR RSPO2 SDHA SDHB SDHC SDHD SETD2 SF3B1 SMAD2 SMAD4 SMARCA4 SMARCB1 SMO SNCAIP SOCS1 SOX2 SOX9 SPEN SPOP SRC STAG2 STAT3 STK11 SUFU SYK TBX3 TEK TENT5C TERT TET2 TGFBR2 TIPARP TMPRSS2 TNFAIP3 TNFRSF14 TP53 TSC1 TSC2 TYRO3 U2AF1 VEGFA VHL WT1 XPO1 XRCC2 ZNF217 ZNF703
Column: 41698_2024_644_MOESM10_ESM.xlsx-Supplementary_Data_10-Supplementary_Data_10_Prevalence_of_co-occurring_gene_alterations_in_EGFR-altered_non-Sq_NSCLC_based_on_ancestry; 41698_2024_644_MOESM11_ESM.xlsx-Supplementary_Data_11-Supplementary_Data_11_Patterns_of_co-occurrence_and_mutual_exclusivity_between_EGFR_and_other_gene_alterations_in_different; 41698_2024_644_MOESM11_ESM.xlsx-Supplementary_Data_11-Unnamed_12; 41698_2024_644_MOESM11_ESM.xlsx-Supplementary_Data_11-Unnamed_24; 41698_2024_644_MOESM11_ESM.xlsx-Supplementary_Data_11-Unnamed_36; and 10 more

Genes (295): ABL1 ACKR5 ACVR1B AKT1 AKT2 AKT3 ALK ALOX12B AMER1 APC AR ARAF ARFRP1 ARID1A ASXL1 ATM ATR ATRX AURKA AURKB AXIN1 AXL BAP1 BARD1 BCL2 BCL2L1 BCL2L2 BCL6 BCOR BCORL1 BCR BRAF BRCA1 BRCA2 BRD4 BRIP1 BTG1 BTK CARD11 CASP8 CBFB CBL CCND1 CCND2 CCND3 CCNE1 CD274 CD79A CD79B CDC73 CDH1 CDK12 CDK4 CDK6 CDK8 CDKN1A CDKN1B CDKN2A CDKN2B CDKN2C CEBPA CHEK1 CHEK2 CIC CREBBP CRKL CSF1R CTCF CTNNA1 CTNNB1 CUL3 CUL4A CYP17A1 DAXX DDR1 DDR2 DIS3 DNMT3A DOT1L EMSY EP300 EPHA3 EPHB1 EPHB4 ERBB2 ERBB3 ERBB4 ERCC4 ERG ERRFI1 ESR1 ETV4 ETV5 ETV6 EWSR1 EZH2 FANCA FANCC FANCG FANCL FAS FBXW7 FGF10 FGF12 FGF14 FGF19 FGF23 FGF3 FGF4 FGF6 FGFR1 FGFR2 FGFR3 FGFR4 FH FLCN FLT1 FLT3 FOXL2 FUBP1 GABRA6 GATA3 GATA4 GATA6 GID4 GNA11 GNA13 GNAQ GNAS GRM3 GSK3B H3-3A HGF HNF1A HRAS HSD3B1 IDH1 IDH2 IGF1R IKBKE IKZF1 INPP4B IRF2 IRF4 IRS2 JAK1 JAK2 JAK3 JUN KDM5A KDM5C KDM6A KDR KEAP1 KEL KIT KLHL6 KMT2A KMT2D KRAS LTK LYN MAP2K1 MAP2K2 MAP2K4 MAP3K1 MAP3K13 MCL1 MDM2 MDM4 MED12 MEF2B MEN1 MERTK MET MITF MKNK1 MLH1 MPL MRE11 MSH2 MSH6 MST1R MTOR MUTYH MYB MYC MYCL MYCN MYD88 NBN NF1 NF2 NFE2L2 NFKBIA NKX2-1 NOTCH1 NOTCH2 NOTCH3 NPM1 NRAS NTRK1 NTRK2 NTRK3 PALB2 PARP1 PARP2 PARP3 PAX5 PBRM1 PDCD1LG2 PDGFRA PDGFRB PDK1 PIK3C2B PIK3C2G PIK3CA PIK3CB PIK3R1 PMS2 POLD1 POLE PPARG PPP2R1A PRDM1 PRKAR1A PRKCI PRKN PTCH1 PTEN PTPN11 QKI RAC1 RAD51 RAD51B RAD51C RAD51D RAD52 RAD54L RAF1 RARA RB1 RBM10 REL RET RICTOR RNF43 ROS1 RPTOR RSPO2 SDHA SDHB SDHC SDHD SETD2 SF3B1 SMAD2 SMAD4 SMARCA4 SMARCB1 SMO SNCAIP SOCS1 SOX2 SOX9 SPEN SPOP SRC STAG2 STAT3 STK11 SUFU SYK TBX3 TEK TENT5C TERT TET2 TGFBR2 TIPARP TMPRSS2 TNFAIP3 TNFRSF14 TP53 TSC1 TSC2 TYRO3 U2AF1 VEGFA VHL WT1 XPO1 XRCC2 ZNF217 ZNF703
Column: 41698_2024_644_MOESM11_ESM.xlsx-Supplementary_Data_11-Unnamed_48; 41698_2024_644_MOESM12_ESM.xlsx-Supplementary_Data_12-Unnamed_60; 41698_2024_644_MOESM13_ESM.xlsx-Supplementary_Data_13-Unnamed_60

Paper: PMC11271287
